Paper: PMC11368688 (part 15 of 34)
Source: Rummagene, which extracts columns of genes from supplementary tables. Genes are given as human symbols even where the study used another organism, and not in the table's order.

Column: mmc3.xlsx-RPE_biological_process-Unnamed_1141
Genes (26): ABI2 AKAP8L ALYREF ASRGL1 ATP1B1 BUB3 CSTA DCTN1 ITGA3 MARK2 NASP NMNAT1 NUP153 PARK7 PIN1 PPIB PPL PPP2CB PPT1 PRKCD RBM12B RPL26 S100A7 SETD3 STIM1 UQCRQ

Column: mmc3.xlsx-RPE_biological_process-Unnamed_1142
Genes (28): ADH5 AP2A2 ASH2L ATP1A3 CDK11B CLSTN1 DCLK1 DDR2 DDX41 FHL2 HTRA1 MT-ND4 MTHFD1L NUDT21 PAF1 PCNA PMPCB POR PPP3CB PPP5C PTK2B RBBP5 S100A9 SEH1L SMARCA4 SORCS2 UBE2L3 WDR77

Column: mmc3.xlsx-RPE_biological_process-Unnamed_1143
Genes (27): AGA AGRN APEH CCN2 CSNK1G2 DDX3X GCN1 GFAP HEBP1 HNRNPL ILF2 MACROH2A1 MFN2 NAPRT NFIX PAWR PIAS1 PTPN11 RAB18 RBM4 RSU1 TARS2 TGFB1I1 TIAL1 TOP2B USO1 ZMYND8

Column: mmc3.xlsx-RPE_biological_process-Unnamed_1144
Genes (28): ACSF2 ANXA5 AP1S2 B4GALT7 CYP1B1 DAD1 FLRT3 ITGA6 MBP MTX3 NOG NTM PI4KA PRNP PSMD3 PTN QKI RPRD2 SF3A2 SIN3A SIRPA SNX25 SRSF10 SUPT5H TTR UBXN6 UFC1 UFL1

Column: mmc3.xlsx-RPE_biological_process-Unnamed_1145
Genes (28): ABCE1 ASPH CAD CD47 CREB1 DAAM1 DCN ERBIN F11R FKBP1A H1-10 HK1 IRF2BPL KHSRP KRAS LMAN1 MAOB NDUFA7 NFIC NUP62 PDK2 PHGDH PPP1R9B PREP SGTA SLC25A10 SRP19 TUBB4B

Column: mmc3.xlsx-RPE_biological_process-Unnamed_1146
Genes (28): ACTL6A ADD1 ATP6AP2 CMBL DDT DKC1 EHD1 ERG28 GSK3A H1-5 IGSF8 KDM1A LRPAP1 MVP PAK1IP1 PALM RPL18 RPL30 RPL6 RPS16 SLC25A12 SLC26A11 SNRNP70 SNX25 SRRM2 TP53I3 UFL1 VAMP3

Column: mmc3.xlsx-RPE_biological_process-Unnamed_1147
Genes (27): BCAS2 CAMK2A DDB1 DNAJC3 DSP ERBIN EXOSC6 GSTM3 GUK1 HNRNPLL ILF3 KRT1 LAMB1 LIN7A ME1 NDUFA12 NDUFS4 NUP54 PCNA PFN2 PTPRK RFC2 SORCS2 SPINT1 SULT1A1 UBAC2 UBE2V2

Column: mmc3.xlsx-RPE_biological_process-Unnamed_1148
Genes (27): AGRN CST3 CYP1B1 DKC1 ERO1A GFRA2 GPI MAB21L1 MACROH2A1 MAP1B NAMPT NAT10 NCAM1 NCOR2 NDUFA10 NDUFB1 NES NUP37 PKP2 POLR2G SDHA SGCE SLK SNRPD2 SORBS3 SPCS3 TGFB2

Column: mmc3.xlsx-RPE_biological_process-Unnamed_1149
Genes (28): ATP6AP1 CAMK2B DNM1L FBN2 FERMT2 IQSEC1 KRT6A LAMA2 MGLL NAXE NPM1 PDS5A PLOD3 PPME1 PPP1R9B PRNP RDH5 SLC30A1 SLC4A4 SLK TARDBP TBL1XR1 TFIP11 TMED9 TMEM38A UBE2M UBR5 WDR1

Column: mmc3.xlsx-RPE_biological_process-Unnamed_1150
Genes (27): ACTA2 AEBP1 AKAP12 ASPH CLTC CYB5R1 DAGLB DCD EPB41L3 GDI1 GSTP1 HDAC2 INSR LAMC1 MCCC1 OXCT1 PBXIP1 PDLIM5 RBM15 RDH10 RFLNB RHOBTB3 RPL30 SNX25 SRP54 TRIM28 YWHAZ

Column: mmc3.xlsx-RPE_biological_process-Unnamed_1151
Genes (28): ADAR ADNP ALKBH5 CPT1A CRYAB CYP27A1 CYRIB DCLK2 DNASE1L1 DPYSL3 ELAVL1 EMILIN1 EPHB3 ERBIN FABP5 FLNA GPX1 GRWD1 ITGB4 MAB21L1 NDRG1 SEMA4B SRRT SRSF5 SUPT4H1 TFG TPR ZMYM2

Column: mmc3.xlsx-RPE_biological_process-Unnamed_1152
Genes (28): ABCA2 ALDH1A3 CAB39 CAT CDKN2AIP COL1A2 COX7A2 DHRS3 DHX9 EIF4G2 FLNA GLG1 HINT1 HLA-A KRT6A MDK PLCD1 PNPLA6 PNPO POLR2A PPP1R9A PPT1 PTPRA RBM12B RBM15B RBM39 S100A13 TCIRG1

Column: mmc3.xlsx-RPE_biological_process-Unnamed_1153
Genes (28): ATOX1 COL11A1 COX5B CPD CTNNB1 DLD EIF4H EMILIN1 FUS GBP1 GSTM2 ILK MAP2K4 MARK2 NAP1L4 PLP1 RAD21 RCC1L RPL30 S100A6 SEH1L SMARCA4 STRA6 SYNGR1 TBL1XR1 THOP1 TPD52L1 VTA1

Column: mmc3.xlsx-RPE_biological_process-Unnamed_1154
Genes (28): ATP1B1 BNC2 CCDC47 COX4I1 CTBS DDX17 DDX3X DHX30 ERLIN1 FASN FHL2 GFRA2 GNL3 GOT1 H1-0 HEPH HNRNPH3 HPRT1 MOSPD2 MRPS9 MTA1 PCSK6 PUF60 S100A7 SNRPA SNRPA1 SRRT UNC13D

Column: mmc3.xlsx-RPE_biological_process-Unnamed_1155
Genes (27): AGAP3 ALDH1L2 AP2B1 ARID1B BAG2 CAPN1 CCAR1 CCN2 DDX5 EPN1 JAM3 LGALS3 NUP88 PDCD6IP PSMD5 RAB38 RBM4 S100A9 SBF1 SERPINB9 SERPINH1 SHMT2 SIRPA SNX12 SOSTDC1 TSPAN14 UBR5

Column: mmc3.xlsx-RPE_biological_process-Unnamed_1156
Genes (27): ANKFY1 BSG C4A CELF1 CYRIB DEK DUSP3 F11R FKBP1A FLG FUBP1 GPX1 IGF2BP3 IKBIP ITGA6 MBD3 NR2C2 NUP210 PIK3C2A PRKCB PSIP1 PTGES3 PTGIS PTMA PTPRD SPTBN2 VCL

Column: mmc3.xlsx-RPE_biological_process-Unnamed_1157
Genes (28): ACADM ALDOC CCT2 CDK5RAP3 CKAP5 CREB1 EFR3A FASTKD4 FBLN5 FKBP7 HTRA1 IGSF8 IL33 KDM1A NEXN NFIC NR2C2 PACSIN1 PCBP1 PLAA PLCD1 PLXNB2 PRPF6 PSMA7 PTPRD SEC22B SSR1 TMED1

Column: mmc3.xlsx-RPE_biological_process-Unnamed_1158
Genes (28): ACTL6A CAND1 CPSF6 HDAC2 HNRNPDL IL33 MANBA MAP2K4 MIF MYBBP1A OC90 PAFAH1B2 PARVA PGM1 PSMA7 PTK2B RAP2A RBM17 RPL26 SEC63 SEMA3B SERPINA1 SF3B3 SRSF1 TAGLN2 TPM4 TSC22D4 UBAC2

Column: mmc3.xlsx-RPE_biological_process-Unnamed_1159
Genes (28): ATOX1 DAG1 EPB41 GNAS GOLGA2 GPRC5B HSP90AA1 MAPK1 MBP MYBBP1A MYG1 NCOR2 NXF1 PGAM1 POLDIP3 PPIH PTPRK RBM47 RPA1 RTN4IP1 SERPINB6 SLC16A3 SLC25A12 SRCIN1 STMN1 THOC2 UGGT1 WFS1

Column: mmc3.xlsx-RPE_biological_process-Unnamed_1160
Genes (27): API5 ATP8A1 C3 CPSF7 CRK CTSC CYB5R2 DAB2IP EIF2B1 EXOSC6 GNAS HTATSF1 IDH1 KHSRP L2HGDH MBD3 NAXE NUDT16L1 PDXP RIDA RPL27 SF3B1 SMARCA1 SRCIN1 TFIP11 TIAL1 YWHAQ

Column: mmc3.xlsx-RPE_biological_process-Unnamed_1161
Genes (27): ADAR AKAP12 CAMK2A CBX3 CELF2 CERS1 DHCR24 GCN1 GFUS HNRNPLL IGF2BP2 INPP5K MYH9 PRPF19 RAMAC SLC27A2 SLC35E1 SLC35F6 SMARCA1 SPTBN2 SULF1 UFL1 VAPB VASP VPS4A YWHAQ ZC3H11A

Column: mmc3.xlsx-RPE_biological_process-Unnamed_1162
Genes (26): CD9 CDC5L CFL1 CHERP CST3 DBNL EIF2B1 ELAVL1 HIP1 HLA-B IGF1R NASP NUP62 PDHB PDHX PFKM PHGDH PLPP3 RFC1 S100A13 ST13 STRAP SUDS3 SYMPK THBS1 UBXN6

Column: mmc3.xlsx-RPE_biological_process-Unnamed_1163
Genes (26): ADAM10 ANXA2 CHADL CRYAB DCAF1 DCLK1 DHCR24 DNAJC3 DSTN GSTP1 HMGA1 HSP90AB1 KRT18 MDK NUP153 PCDH7 PPP2R5D RLBP1 S100A6 SART3 SLC25A23 SLC2A1 TP53BP1 U2AF2 WNT2B ZFYVE16

Column: mmc3.xlsx-RPE_biological_process-Unnamed_1164
Genes (26): ANGPTL4 ATP5PB CAMSAP3 CAND1 CDC5L CSNK1G2 DAAM2 DPP7 EIF4G2 EPB41L1 FSCN1 GPX4 LAMA2 LTA4H MARK2 MFGE8 NCLN OTUB1 PHF5A PKP4 RER1 RPL13 RPL37A RTCA S100A7 SLC4A4

Column: mmc3.xlsx-RPE_biological_process-Unnamed_1165
Genes (26): ALKBH5 C2CD5 DPM1 GLUL HSP90AB1 LIMS1 LTBP1 MAGI2 NSFL1C NUP107 PI4KA PPIG PRDX2 PSME1 RALY RBM15 RHBDD1 RNH1 RTN4 S100A9 SLC37A4 SMARCA4 SUPT16H TRA2B UBE2L3 UQCRC2

Column: mmc3.xlsx-RPE_biological_process-Unnamed_1166
Genes (26): ABCC1 AFDN AGPAT2 ATP6V1D DBNL EEF2 FLNA GALNT1 GDPD5 GNL3 KRAS KRR1 KRT16 LSM14A NDUFV3 NUP153 PKP4 PMPCA PTK7 RANBP1 S100A10 SERPINH1 SSB STIM1 UBA2 WBP11

Column: mmc3.xlsx-RPE_biological_process-Unnamed_1167
Genes (25): ACTR1A ARL2 ATP1A3 CELF1 CNTN1 DDB1 EIF5 EPS15 FHL2 GAPDH GSTM3 IFITM3 IK LYZ MAVS MMP14 MTDH NPC1 PARK7 PPP2R5D RAB18 RHBDD1 SNX27 TAP1 XRCC5

Column: mmc3.xlsx-RPE_biological_process-Unnamed_1168
Genes (26): ACTA2 AFDN APEX1 ARFGEF2 BUB3 C4A CDC42EP4 COL11A1 COL5A1 CRKL DYNLL1 EHD1 EIF4A3 GFM1 GMPPB LIPG NAT10 NUP37 PGAM5 POLR2G PTK7 RPL31 RRAS SEH1L USO1 USP5

Column: mmc3.xlsx-RPE_biological_process-Unnamed_1169
Genes (25): ANXA6 AP1S2 ARFGEF2 CDK5RAP3 CLTC CMAS DDX3X DNM1L EPB41L2 EXOSC2 FN3KRP LSAMP LTBP3 NFIC NME1-NME2 NSDHL PABPN1 PEBP1 PIN1 RBM4 RDH5 SEC63 SUCLG2 TMED4 XRCC5

Column: mmc3.xlsx-RPE_biological_process-Unnamed_1170
Genes (26): ACTL6A CBX8 CHERP DPYSL2 GNAS GTF3C5 HNRNPA2B1 HYOU1 ILF3 ITGA6 LAMC1 LIMS1 NUP133 POLR1C POR PSME2 PTGFRN RFC4 SIRPA SLC4A2 SRSF9 SV2A TRAPPC1 TUBA4A TUBB TWF1

Column: mmc3.xlsx-RPE_biological_process-Unnamed_1171
Genes (26): ABHD14B ASS1 CAV1 CREB1 CYP27A1 DAG1 DKC1 FKBP1A FN1 GTF3C4 HCFC1 HNRNPC HSPA4 HSPB1 MTREX NME1-NME2 POLDIP3 PPP1R9A SLC25A10 SMARCA1 SNX12 TPD52L2 TSPAN8 TXNL4A UBE2K ZMYND8

Column: mmc3.xlsx-RPE_biological_process-Unnamed_1172
Genes (26): ACSL4 ATP5PB CAB39 CTSZ DHCR24 EXOSC2 FLNB GPAA1 GPI GSPT1 HARS2 HSD17B4 KDM1A NRF1 PCSK6 PFKL PICALM PLXNB3 PSMA6 RBM17 RPL18 SART1 SET SRSF5 TMED10 YWHAH

Column: mmc3.xlsx-RPE_biological_process-Unnamed_1173
Genes (26): AGK AP2B1 ATP6AP1 BCKDHA COLEC12 COX5B EXOSC6 HNRNPLL HSD17B4 HSP90AB1 LIN7A LNPEP MAN2A1 MAT2A PDK2 PIAS1 PICALM PLXNA1 POLR1C PSMC5 RBM15B RPL7 SUDS3 TBL1XR1 TXNL1 YWHAB

Column: mmc3.xlsx-RPE_biological_process-Unnamed_1174
Genes (26): ABCD1 ANXA7 AP1G1 ARPP19 ATP1B2 ATP2B1 COL18A1 COL5A1 DNASE1L1 FBN2 GPX1 HMGA1 MRPS9 NUP153 NUP155 NUP37 NUP93 PDS5A PLXNA1 RAP1GDS1 SAE1 SET SPCS3 SPON2 THOC1 UBAC2

Column: mmc3.xlsx-RPE_biological_process-Unnamed_1175
Genes (26): ALDH1L2 AP1G1 CCAR2 DAD1 DNM1L EWSR1 FLNA G6PD GTF3C5 INSR NUP88 NUTF2 OTUB1 PACSIN1 PALLD PPL PSMB6 RBP1 RFC5 RPL30 SPTAN1 STRAP TBCD TFIP11 TSPAN6 USP14

Column: mmc3.xlsx-RPE_biological_process-Unnamed_1176
Genes (26): ACTR1A AKAP12 ASH2L ASS1 CRIP2 CTSH DCAF1 DCLK2 DDX23 G6PD GTF2I HNRNPF HYDIN IGF2BP3 LIMS1 MACROH2A2 PALS1 PLXNB2 PRDM16 SERPINB6 SF3B6 SORBS2 SRP54 UBE2V2 YWHAB ZC3H14

Column: mmc3.xlsx-RPE_biological_process-Unnamed_1177
Genes (26): AARS1 COX7A2 CPSF1 CSTF2 DGLUCY FASTKD4 FOLR1 IFI30 KRT2 LMAN1 MAP2K4 MOGS NIBAN2 PLEKHA7 PPP2CB PRPS1 PTPN11 RPL18 SF3B4 SLC35B2 SMARCA4 SRSF5 TWF2 UBE2L3 VEZF1 WDR1

Column: mmc3.xlsx-RPE_biological_process-Unnamed_1178
Genes (26): ABR ACP1 DNM1L GAP43 GFRA2 GNL3 JUP MAVS NDUFS7 PAF1 PDLIM7 PGK1 PPCS PTN RBM15B RPL30 RPL4 SEC22B SF3A3 SLC30A7 SNX4 SRSF1 STMN1 TAPT1 VAC14 WASHC4

Column: mmc3.xlsx-RPE_biological_process-Unnamed_1179
Genes (26): ABCD3 ACTA2 ADPRS CNN1 CNP ERLIN1 GALM GFRA2 GLO1 HINT1 HNRNPL IGFBP5 IK MDK PC PDGFRB PLS3 RBM14 RPL26 SPTAN1 SRCIN1 STRA6 TUBB4B TWF1 UBR5 UGGT1

Column: mmc3.xlsx-RPE_biological_process-Unnamed_1180
Genes (25): ADD3 BST2 C4A CDK11B COX4I1 CSPG4 DAB2IP FHL1 GGCX HACD3 HDAC1 HDAC2 HNRNPC MACROH2A2 MARK2 MOCS1 PALM PDCD6IP PLCD1 RAC3 RPL6 SF3A2 TAGLN3 TMED5 UBXN4

Column: mmc3.xlsx-RPE_biological_process-Unnamed_1181
Genes (25): COLGALT1 FASN GBP1 GFAP GOLGA4 HDAC2 ILF3 INPP5K JUP LOXL1 NFIC NUCB1 NUMB NUP88 PPA1 PTDSS1 RAB5A SCAI SGTA SPINT1 SPR STXBP1 SULF1 SYNPO USP39

Column: mmc3.xlsx-RPE_biological_process-Unnamed_1182
Genes (23): ACTL6A ACTN1 ACTN4 ANKFY1 ARPP19 CAPN1 CCNA2 FAF2 FHL1 GOLGA2 HHATL HNRNPD IGF2R LMBRD1 LTBP1 NIBAN2 PGK1 PLIN3 SNRPD2 SOSTDC1 SQOR SRC SUPT5H

Column: mmc3.xlsx-RPE_biological_process-Unnamed_1183
Genes (25): ACTN1 CDC37 CRB2 FERMT2 GLO1 GTF2I HSPA2 LAMA5 NDUFS6 NUP62 POLDIP3 PPP1R9A PRKDC PSMA7 RBM25 SCRIB SEC22B SMPD4 SPTBN2 STX8 TAGLN THBS1 TRA2B WDR77 YARS1

Column: mmc3.xlsx-RPE_biological_process-Unnamed_1184
Genes (24): CFL1 CHD4 DBNL EFEMP1 FHL2 GNB2 GSK3A GSPT1 HDAC1 MFN2 NDUFAF1 PCYOX1L PEF1 PFAS PGAM1 PRKCD PTPRM RPL26 SCPEP1 SERINC1 SNRNP70 SPTBN2 TBL1XR1 UBE2M

Column: mmc3.xlsx-RPE_biological_process-Unnamed_1185
Genes (25): ADAM10 AKR7A2 ANK2 CFL1 CRYAB EGFR ELOB EPB41L3 EXOSC6 GPX1 H6PD HSPA2 KHDRBS1 LAMB1 PGM1 PPP2R5D PPP3CB PRKCB RBM4 SCAI SEC22B SLC16A3 SRC SRSF3 TRIM28

Column: mmc3.xlsx-RPE_biological_process-Unnamed_1186
Genes (25): ATIC CEBPB CRB2 CRYAB DNAJC3 DPYSL3 DYNLRB1 EIF4G2 GNAS HLA-B ITGA6 MLYCD NONO NSFL1C PDS5B PRKCD RBM39 RFC5 RPL26 RPL27 RTCA SRC SRSF4 TFPI2 TGFB1I1

Column: mmc3.xlsx-RPE_biological_process-Unnamed_1187
Genes (23): ABCA2 ALCAM CISD1 CREB1 CYP1B1 ERLIN2 FUS HMGA1 KRT80 NAMPT PEF1 PLXNB2 PPIG PTK7 RPL27 SERPINH1 SFPQ SIN3A SLC27A6 SLC35E1 TM9SF3 TSFM TTR

Column: mmc3.xlsx-RPE_biological_process-Unnamed_1188
Genes (25): ATP6V1G1 CHCHD2 CTNNB1 DES EML2 ENO2 EWSR1 GLUD1 LAMB2 MAP2K4 NUP62 PAFAH1B2 PAK2 PARK7 PLPP3 PPP1R9B PPP3CB RAB2A RAD23B SNRPA1 SRSF3 STBD1 WASL WBP11 YWHAG

Column: mmc3.xlsx-RPE_biological_process-Unnamed_1189
Genes (25): AEBP1 ALDH5A1 CAMK2B CELF1 CLIC4 CLTC DHCR24 DNAJC3 ERLIN1 H1-0 HNRNPF HSD17B12 LGALS3 LSM4 LYZ MAP2K2 NDUFB3 PGAM5 POR RAB33B RBM17 ROMO1 SRSF4 SYNE2 TTC7A

Column: mmc3.xlsx-RPE_biological_process-Unnamed_1190
Genes (24): ABHD14B ARID1B CDK5RAP3 CTNND2 DLG3 GDA GMFB HECW1 HMGCL HSP90AB1 LANCL1 LIPG MAPK3 MBD3 NFS1 NUP210 PLGRKT RER1 SHANK2 SSRP1 TGFB1I1 TOLLIP UBE2L3 ZMYM2

Column: mmc3.xlsx-RPE_biological_process-Unnamed_1191
Genes (25): AASDHPPT ABCA7 ACYP1 AP1M1 CHERP CRAT DPP7 EPHB2 FKBP9 HNRNPR MAVS PEBP1 POLR2A PRPF4 PTMA RCOR3 RPA1 SIN3A SLC37A4 SUPT4H1 SUPT5H TBL2 TPM1 YWHAZ ZMYND8

Column: mmc3.xlsx-RPE_biological_process-Unnamed_1192
Genes (25): ADNP AGPAT2 ATP2B1 CAND1 CLU DDX18 DLG3 EPHB2 ERO1A FBLN5 FNDC3A HK1 INPP5K IRF2BPL MTA2 NUP133 NUP62 RCC1L RING1 RPTOR SERPINF1 STIM1 TAX1BP3 TFAM WDR5

Column: mmc3.xlsx-RPE_biological_process-Unnamed_1193
Genes (24): ACTA2 ALYREF CAMK2B DAG1 DDX39B EFTUD2 ELN FADS3 FARP1 GLUL HNRNPR HSD17B14 HSPG2 PFN1 PMPCA PRPF3 RAB18 RIDA RING1 SERPINA1 SRRT TP53I3 TPM4 UBE2K

Column: mmc3.xlsx-RPE_biological_process-Unnamed_1194
Genes (25): AP2A1 BCAT1 CCDC47 DDX41 DLAT EEF2 EHD1 EPB41 EPHB2 EPS15 FDFT1 GOLGA2 HECW1 HLA-A HSPG2 PADI2 PLXNB3 POGLUT3 PSMA6 RPL6 SNRNP70 TARDBP TMX1 TYR VPS4A

Column: mmc3.xlsx-RPE_biological_process-Unnamed_1195
Genes (24): ACAD8 BRD4 CLTC COL5A1 CPSF7 DCLK1 DDX5 DNAJC3 EIF2B1 EXOSC4 GDI1 ILF3 KIRREL1 MACROH2A1 MAN2A1 MFAP2 MMP14 NCBP1 RDH10 RING1 SNX12 SUDS3 TMEM106B YWHAZ

Column: mmc3.xlsx-RPE_biological_process-Unnamed_1196
Genes (25): ACO1 ADNP ARFGEF2 CAMSAP3 CROCC CSNK1G2 CSTF3 CYP1B1 DUSP3 HACL2 HHATL HSPG2 HYOU1 ILK MRTO4 MYOF NUP153 PAFAH1B3 PLBD1 PLRG1 PTGES3 QDPR SEMA4B SLC35F6 THOC1

Column: mmc3.xlsx-RPE_biological_process-Unnamed_1197
Genes (25): CAT CLIC1 CTSV DCPS DDX17 DDX39B DPYSL2 FARSB FBN2 NCBP1 NR2C2 NUP98 OTUB1 P3H3 PADI2 PFKM PI4KA PPP1R9A SMARCA4 SNX12 SURF4 TRA2B USP14 WFS1 XRCC6

Column: mmc3.xlsx-RPE_biological_process-Unnamed_1198
Genes (26): AARS1 ACTL6A ANXA2 ATP6V1H COL4A1 CRIP2 CTSC CTSV DBNL EXOSC2 FKBP4 GSTM2 HCFC1 HNRNPA0 HNRNPDL HSPB8 KRAS LSM14A MFAP2 MRTO4 MYH11 PAFAH1B1 PCSK6 PPP1R9B SIAE TBL1XR1

Column: mmc3.xlsx-RPE_biological_process-Unnamed_1199
Genes (26): AIFM2 ANP32A AP2B1 BANF1 CDKN2AIP CLTA CNTN1 DDAH2 DEK FUCA2 GPX1 GPX4 HLA-B KIAA1217 MYO1C PADI2 PGM5 PPM1B PRPF19 RAB33A RNF170 SERPINB6 SPCS2 SPTAN1 UBE2N VAC14

Column: mmc3.xlsx-RPE_biological_process-Unnamed_1200
Genes (26): ACADS CLTC HMGA1 HNRNPK LIN7A MAGI2 MOG NIPBL PDGFRB PHC2 PLAA POGLUT2 PPP2R5D PSMC5 PTPRF RALA RFC5 RPL18 SCD5 SNRNP40 SPON2 SRCIN1 TMEM106B TMEM109 WDR1 YWHAB

Column: mmc3.xlsx-RPE_biological_process-Unnamed_1201
Genes (26): AKAP8L ANXA1 CERS1 CLYBL CPM GPD1L GTF3C3 HACD3 HNRNPF HNRNPK HYOU1 ILK ITGA3 MACROH2A2 MSI1 NDUFV3 NUP37 NUP93 PACSIN1 PARK7 PLXNB2 RPL30 SNRPA TFRC USP9X YBX3

Column: mmc3.xlsx-RPE_biological_process-Unnamed_1202
Genes (25): ACSS1 CCAR2 CD151 CPM DDX17 DHX16 DNM1L GFM1 GPC1 LOXL1 MAP2K4 MAP4 MPP2 NAT10 PLOD2 PPP1R10 PPP5C RAB38 SART3 SERPINB6 SRRT STXBP1 TAP1 UBE2L3 XRN2

Column: mmc3.xlsx-RPE_biological_process-Unnamed_1203
Genes (25): ANXA1 CPSF1 CRKL DHRS3 ERLIN1 FAF2 HEBP1 HNRNPU KRT8 LAMC1 MGP MOG MSN NIBAN2 PAFAH1B1 POR PTGIS PTK2B RANBP1 RBM14 SF1 SNRNP200 TWF1 UBR5 YWHAE

Column: mmc3.xlsx-RPE_biological_process-Unnamed_1204
Genes (25): ABHD14B ALDH6A1 ANXA1 ANXA6 B4GALT7 CAB39 CTBP2 CUL3 CYC1 CYRIB EXOSC10 MAVS MBD3 MPST NFIX NUP107 PEPD RAB5B RANBP2 RBM25 SNX12 SRC TCOF1 TWF1 WASHC4

Column: mmc3.xlsx-RPE_biological_process-Unnamed_1205
Genes (25): AP2B1 CRB2 CSPG4 CSTA DCN ERH ERMN EXOSC10 FKBP10 GAPDH HDAC2 HNRNPA2B1 IGF2BP3 LPCAT1 MBP MYLK NDRG1 NUMB RCOR3 RRBP1 SCPEP1 SNRPC SRCIN1 XRN2 ZMYND8

Column: mmc3.xlsx-RPE_biological_process-Unnamed_1206
Genes (24): AAMDC AARS2 CPNE1 DDAH1 ELOB FASTKD4 FLRT3 FN1 HNRNPD INPP5K ISCA2 NMNAT1 NR2C2 NRP2 PEF1 PLAA PPP1R9A RBBP5 SRP54 SRSF10 TM9SF4 USP5 VAMP3 XRN2

Column: mmc3.xlsx-RPE_biological_process-Unnamed_1207
Genes (24): AGA CAPN1 CD151 GLS GMPR2 GPAA1 GPI ITGA7 KHSRP MAOB MBOAT7 MLYCD MYH10 NMNAT1 PRKDC RAB35 RBM26 RFC2 SERPINA1 SF1 SRSF1 SRSF3 TFAM THY1

Column: mmc3.xlsx-RPE_biological_process-Unnamed_1208
Genes (24): AGK CFL1 COL4A2 DDT EPN1 FUBP3 GBA2 GOLGA2 NUP88 PACSIN1 PDK2 PFAS PKP2 PSMD3 PTK2B SF1 SLC27A6 SRSF4 SRSF5 SRSF9 TCOF1 THOC2 TMOD1 UCHL1

Column: mmc3.xlsx-RPE_biological_process-Unnamed_1209
Genes (24): ALYREF APP C3 CAD CAMK2A CAP2 CKAP5 COL18A1 DAB2IP EIF2B1 GPX1 KHDRBS1 LONP1 MBP PTPRM RAB14 RAB2A RRBP1 SEMA3B SF3B2 STRA6 TCOF1 TMEM38A TPM2

Column: mmc3.xlsx-RPE_biological_process-Unnamed_1210
Genes (24): ADD1 AHNAK APRT ATP6V1G1 BSCL2 CAMK2A CDC50A CKAP4 CST3 EIF4G2 LRPAP1 MAN2B2 OXCT1 PDS5B PRDX1 RFC5 RPL26 SERPINB6 SHMT1 SULF1 SYMPK TBCD TRA2B VEZF1

Column: mmc3.xlsx-RPE_biological_process-Unnamed_1211
Genes (23): ATP6AP2 CD46 CDK11B CST3 DBNL DDX41 EIF3B EPPK1 GSTP1 HSD17B2 IMPA1 LNPEP LONP2 MAOB MAP2K2 NUP54 PTPRM ROMO1 SDCBP SNRPB2 SORBS2 SUPT6H TPD52L1

Column: mmc3.xlsx-RPE_biological_process-Unnamed_1212
Genes (23): AKR1B1 ANP32A ATP6AP2 DAAM2 GSTP1 ITGB4 MACROH2A1 MAPK3 NUP155 NUP160 PAFAH1B2 PAK2 PLEKHA7 PLXNB2 PRKCSH PRMT5 RALY RPL27 SDHA SNX30 SRCIN1 THBS1 TOP1

Column: mmc3.xlsx-RPE_biological_process-Unnamed_1213
Genes (23): ABCA7 ADAM10 ARFGAP1 CERS1 DAAM2 DLG3 EPS8L2 GALK1 GLG1 LIG3 MAP2K4 MAPRE3 MGLL MTOR NUP160 NUP205 PDLIM7 PPP2R5D SHANK2 SNX25 UGDH UQCRQ UROD

Column: mmc3.xlsx-RPE_biological_process-Unnamed_1214
Genes (21): ABCB6 ABCC1 ADK CDK5RAP3 CLIC4 DDX18 DLD ERBIN LIG3 MACF1 MYH14 PCNA PKM PLS3 PREB PRKCSH REEP6 RPL37A STMN1 TOLLIP UBA2

Column: mmc3.xlsx-RPE_biological_process-Unnamed_1215
Genes (22): ADD3 AGRN ALKBH5 CHERP CLU EMG1 ERLIN1 FARSA HMGCL HSD17B14 IGFBP5 LRPPRC MT-ND1 NUP62 PARK7 PCNA RPL30 SBDS SCAF4 SEH1L UNC13D VDAC1

Column: mmc3.xlsx-RPE_biological_process-Unnamed_1216
Genes (22): AGRN ARL3 ASPH CAND1 DDX3X EXOSC4 FARP1 GFM1 GOLGA4 HSPG2 IDUA MCCC1 NPEPPS PPP1R7 PRNP PSMD5 SARS2 SMC3 STXBP2 TYR UBE2V2 ZDHHC5

Column: mmc3.xlsx-RPE_biological_process-Unnamed_1217
Genes (23): ASPH BRD4 CPT1A DAG1 DCTN1 DNAJC3 DSP FKBP1A GFRA2 IGF2R IMPDH2 INPP5K KPNB1 LIPG PIN1 POR PRNP SIRPA SPR STIM1 TAP2 TLN1 VCL

Column: mmc3.xlsx-RPE_biological_process-Unnamed_1218
Genes (22): ABHD14B ASPH CRMP1 DSP EIF2B1 FASTKD5 FKBP1A HACL2 HNRNPA0 KDM1A MT-ND4 MTHFD1L NAGK NCBP1 PEBP1 PLXNB3 SCRIB SCRN2 TCIRG1 TMED1 UBR5 YWHAH

Column: mmc3.xlsx-RPE_biological_process-Unnamed_1219
Genes (23): AMFR C2CD5 CHD4 CTR9 DCPS DVL3 EIF4H HDAC2 IPO7 JAM2 KDM1A LMNB1 MAB21L1 MTHFD1L PADI2 PMPCB PTPRA RAB18 RPLP2 SLC2A1 SNAP29 WDR77 ZMYND8

Column: mmc3.xlsx-RPE_biological_process-Unnamed_1220
Genes (23): ANK2 CAPN1 CARS1 COLEC12 CROCC CTBP1 CYP1B1 FASTKD5 HNRNPH3 KRT19 KRT6A MFN2 MIF NCAM2 NUP133 P3H3 PIAS1 SMC1A SPCS2 SRSF10 SUDS3 TRA2B UBE2N

Column: mmc3.xlsx-RPE_biological_process-Unnamed_1221
Genes (22): BAIAP2 CCAR1 CLIC1 CRYAB DAD1 DYNLRB1 EMILIN1 JAM2 LIMS1 MAPK1 NOS1AP PIP PPP1R9B PRPF31 PSIP1 RHOBTB3 SNRNP40 SUN1 TFAM TTR UBE2K VAPB

Column: mmc3.xlsx-RPE_biological_process-Unnamed_1222
Genes (22): ALYREF BNC2 CD47 CLTC DBNL EHD1 EIF4G2 EMILIN1 HLA-C IRF2BPL LMAN1 LSM14A NCOR2 NDUFS3 PDXP PIK3C2A PPP2R1A PSMA6 SBF1 SFPQ USP9X VMA12

Column: mmc3.xlsx-RPE_biological_process-Unnamed_1223
Genes (22): ANP32A AZGP1 CNTN1 DUT FBLN2 GTF3C3 HNRNPM LRPAP1 MAN2A1 MYEF2 MYH9 NCAM1 PARP1 PRPF6 PTPRA RAD23B RPS16 SERPINB9 TM9SF2 TP53I3 TPD52L1 TRIOBP

Column: mmc3.xlsx-RPE_biological_process-Unnamed_1224
Genes (23): AP2M1 BNC2 DDX41 DNM1L GPC1 KRT1 NCAM1 NDUFA9 OPLAH PFN2 PLXND1 PPP1R10 PPP2R5D PSIP1 PTPRD PUF60 ST13 SYNE2 TFIP11 TGFB2 TRIOBP VPS13C WDR33

Column: mmc3.xlsx-RPE_biological_process-Unnamed_1225
Genes (22): AKAP12 ANXA1 BAX CHADL CPSF6 CYC1 FBN1 GMFB IL33 IPO5 IQSEC1 KIF2A MACROH2A1 NDUFA10 NUCKS1 PRODH SBF1 SERPINH1 SORBS3 SRPRB TWF1 YWHAE

Column: mmc3.xlsx-RPE_biological_process-Unnamed_1226
Genes (23): ALG9 CNDP2 CPNE1 CUL3 DSG2 ELAVL1 EXOSC10 LMOD1 MYBBP1A MYG1 NUMB NUP58 PAFAH1B2 PDLIM5 PHF5A PTK7 PTPRD RAVER1 SNX25 TAPT1 TARDBP TPM1 UBE2M

Column: mmc3.xlsx-RPE_biological_process-Unnamed_1227
Genes (23): AGL CELF1 CLSTN1 CPPED1 CSRP1 CSTA ERBIN IL33 L2HGDH MDK NUP58 PARK7 PCSK6 RDH10 SRRT SRSF5 SRSF7 SUPT16H TAPT1 TCP1 THOC1 TRIM28 WDR5

Column: mmc3.xlsx-RPE_biological_process-Unnamed_1228
Genes (23): AP2B1 ARPP19 CALML4 CDC73 CDK5RAP3 DHRS3 ELN FTL GRWD1 MARK2 MYBBP1A NCSTN PTPMT1 PYGL RBBP5 RBM47 RPL30 SAR1B SHMT1 SLC27A2 TFG USP14 YWHAQ

Column: mmc3.xlsx-RPE_biological_process-Unnamed_1229
Genes (22): AARS1 AGA ANKFY1 AP2A1 ATP6V1D ATP8A1 CAND1 CAT CERS1 HAAO IGF1R LTBP1 MDK PLP1 POR PPP1CA RAP2B RBM39 RFC1 RRBP1 TPR UBE2V2

Column: mmc3.xlsx-RPE_biological_process-Unnamed_1230
Genes (22): AHSA1 CAPN2 CYBRD1 DAG1 FLNB FUS GFRA2 GSTM2 KIRREL1 MARK2 MYO7A PARP4 PCSK6 PGM2 PSMD3 RBM47 RLBP1 SLC3A2 SRRM1 UTRN VAC14 VEZF1

Column: mmc3.xlsx-RPE_biological_process-Unnamed_1231
Genes (22): AP2B1 CAD CKAP4 CLTA DHX9 EIF4A2 EIF5 FHL2 HTATSF1 MFGE8 MYOF NUP35 PARP4 PDGFRB PDK2 PKM RPL26 SMPD4 SNRPA1 TP53BP1 UBR5 YWHAQ

Column: mmc3.xlsx-RPE_biological_process-Unnamed_1232
Genes (21): ADD1 APEX1 CELF2 CYRIB FHL2 FLRT3 HACD3 IGF2BP2 IWS1 KDM3B LGALS3 LRPAP1 NR2C2 RBM4 SHANK2 SNRPA TP53BP1 TUBB3 UQCRC2 VTA1 XRCC6

Column: mmc3.xlsx-RPE_biological_process-Unnamed_1233
Genes (21): APRT ATP1B1 ATP6V1H CD9 GALNT1 GNPDA2 HDAC2 ITGA6 NPEPPS NUP210 NUP54 PABPN1 PACSIN1 PSME1 RAB38 RBM25 RBM4 SMCHD1 SORCS2 SUDS3 SUPT5H

Column: mmc3.xlsx-RPE_biological_process-Unnamed_1234
Genes (22): ATP6AP2 CREB1 CRYAB CTNNAL1 CUL1 DDR2 DDX41 EFR3A ITGA6 KRT18 LTBP2 MYO1C NPC1 NUP153 NUP62 POGLUT1 PSME1 PSME2 PTGIS SDHA SEMA3B TSN

Column: mmc3.xlsx-RPE_biological_process-Unnamed_1235
Genes (22): ARID1A CCN2 EIF4A3 EIF4G2 ELOB ERBIN EXOSC8 MGLL NUP160 OC90 OTUB1 PKP4 PPM1A PTPRF RNMT RNPEP SLC25A12 SNRNP70 SRCIN1 SSR1 TPD52L2 TPRN

Column: mmc3.xlsx-RPE_biological_process-Unnamed_1236
Genes (19): ABCB6 BGN CDKN2AIP COTL1 CREB1 CTSZ DNAJC3 FN3KRP HNRNPLL IGFBP7 LIMS1 NCBP3 NDUFS2 RAP2A RHBDD1 RNH1 RPA1 TALDO1 TFRC

Column: mmc3.xlsx-RPE_biological_process-Unnamed_1237
Genes (19): AFDN CBX8 F11R IMPDH2 LAMB2 LSM14A MAP4 MLYCD MPP2 RER1 RIDA SETD3 SLC23A2 STT3B THOC2 TPD52L1 TXNL1 VDAC1 XRCC5

Column: mmc3.xlsx-RPE_biological_process-Unnamed_1238
Genes (21): ABCD1 ABI2 AGRN AP1M1 AP2A2 ATP2B1 C3 CNTN1 CRMP1 DYNLL1 MCCC1 MSN PTPRK PUF60 SLC12A2 STIM1 TSN TXNL4A UBE2V2 VPS4A XRCC5

Column: mmc3.xlsx-RPE_biological_process-Unnamed_1239
Genes (21): ADH5 ASPH CPT1A CYP1B1 EXOSC8 FOXK1 GFRA2 GNAO1 GPS1 HBA1 IDH1 NASP NES NUP37 NUTF2 PFKL RAB5B SERPINA3 SERPINH1 SLC4A4 VASP

Column: mmc3.xlsx-RPE_biological_process-Unnamed_1240
Genes (21): BCKDHA BDH2 CELF1 CTSH DCLK1 DNM1L GDI1 HNRNPUL1 IPO7 MFRP MYLK NAXE NME1-NME2 PDIA5 PPP1R9B RBM10 RBM42 RFC4 SYMPK TCIRG1 UBR5

Column: mmc3.xlsx-RPE_biological_process-Unnamed_1241
Genes (21): ADAR AIFM2 APEH ATP2B1 CDK5RAP3 CSNK1G2 CYRIB DSP DSTN DYNLL1 EIF4H EPHB3 NRP2 PPP2CB RAB2A RHBDD1 SAE1 SEMA4B SMC1A TSPAN8 TWF1

Column: mmc3.xlsx-RPE_biological_process-Unnamed_1242
Genes (21): CAND1 DCAF1 EHD1 GLRX3 HNRNPA3 HNRNPC HNRNPH3 MAD2L1 MYH10 NCLN PAF1 PI4KA PICALM PLCD1 PLEC PPT1 PRDX1 PSMB6 PTP4A3 RHOBTB3 XRCC5

Column: mmc3.xlsx-RPE_biological_process-Unnamed_1243
Genes (21): ABCE1 ADSS1 CASP14 CCAR1 COL4A2 DAG1 GATAD2B GDI2 GPS1 HDAC2 HNRNPL KRAS MAP2K2 NUMB PDK1 PLXNA1 PRDM16 RALY SH3GLB1 SMARCA4 ZYX

Column: mmc3.xlsx-RPE_biological_process-Unnamed_1244
Genes (21): EMILIN1 ERG28 G6PD GDI1 GNL3 HTATSF1 LONP1 MAPK3 MTA1 PIK3C2A POLR2A PPP2R1A RFC4 S100A6 SERPINA3 SF3A2 SF3B4 SPTBN2 SRSF5 TCERG1 UBA2

Column: mmc3.xlsx-RPE_biological_process-Unnamed_1245
Genes (21): ABCA7 ACP1 ARL2 BSCL2 CELF2 CFL1 GSTM3 HNRNPA3 HNRNPM HYDIN IQSEC1 MOSPD2 NME1-NME2 NPM1 PRPF6 RBM15B S100A10 SEMA4B SGTA SHMT2 TSPAN14

Column: mmc3.xlsx-RPE_biological_process-Unnamed_1246
Genes (21): ALG12 ARPP19 BUB3 C4A CNN2 CRYAB DAGLB EIF3B FOLR1 GALM NAT10 NDUFA9 NRF1 PDK1 PLIN3 PPT1 PSIP1 RCC1L RRAS SUDS3 WDR33

Column: mmc3.xlsx-RPE_biological_process-Unnamed_1247
Genes (21): ATP8A1 CAPZA1 CDC37 CPSF6 EPS8L2 FBN1 GAP43 HSP90AA1 HTRA1 NUP153 NUP88 PIN1 RDH5 SMARCA4 SRRT STT3A TOP1 TOP2B TRA2A TSPAN8 UBXN4

Column: mmc3.xlsx-RPE_biological_process-Unnamed_1248
Genes (21): CDK5RAP3 CNP FABP5 GNL3 GSK3A GTF2I LAMC1 MTOR MYG1 NFIC NME1-NME2 NUP58 OTUB1 PICALM PRODH RAB5A SF3B1 SRSF7 SV2A SYNGR3 SYP

Column: mmc3.xlsx-RPE_biological_process-Unnamed_1249
Genes (21): ACTL6A ALDH1L1 BRD4 CPPED1 CYP27A1 DAG1 DHX15 G6PD L2HGDH LAMB1 LIMS1 MACF1 PEX11B PICALM PPP1CA PTGES3 RAD21 TAGLN3 TOP2B TUBA4A VEZF1

Column: mmc3.xlsx-RPE_biological_process-Unnamed_1250
Genes (21): ALDH1A1 AP2B1 CAB39 CCNA2 EFEMP1 EIF4A2 FIP1L1 HSPB1 JUP LSM14A MT-ND1 NTM PHGDH PLXNB3 POLDIP3 PPP1R12C SEC22B SLC27A2 TAGLN3 TFPI2 YWHAQ

Column: mmc3.xlsx-RPE_biological_process-Unnamed_1251
Genes (21): C2CD5 COX5B DCPS DKC1 EXOSC6 FHL1 HPRT1 IGF1R JUP KDM3B NAMPT NDUFS6 NFIC NME1 NR2C2 PGM2 PRKCD RPL18 RPL26 SMC3 YWHAH

Column: mmc3.xlsx-RPE_biological_process-Unnamed_1252
Genes (21): ACTL6A ATP5PB CDK11B CNTN1 CPSF2 DCTN1 GFUS IGF2BP2 MRPS9 NDUFS3 OTUB1 PC PCYOX1L PIAS1 PPP3CB RBM26 RLBP1 SARNP SMCHD1 SYNPO WASL

Column: mmc3.xlsx-RPE_biological_process-Unnamed_1253
Genes (20): ACTN1 ALDH1L2 ATP1A3 ATP1B2 CAPG CUL1 EXOSC6 FSCN1 GFAP GGCT HLA-B IDH3A MFGE8 MT-ND4 NUP37 PLOD3 PSMF1 SLK TGFB1I1 ZCCHC3

Column: mmc3.xlsx-RPE_biological_process-Unnamed_1254
Genes (20): AEBP1 CD9 CDH3 CTR9 DAD1 DNM1L EFEMP1 EGFR FLNA HMGA1 IGF2BP3 NUDT4 PACSIN1 PPIB PPM1A SGCE SIN3A SUPT5H UQCRC2 USO1

Column: mmc3.xlsx-RPE_biological_process-Unnamed_1255
Genes (21): ACTR1A AP2A2 BCKDK CTSV FASTKD4 GPC1 HMGA1 HSPA2 KRT19 LAMA2 NDUFB10 NONO NUDT21 NUP62 PLGRKT PSME1 SEMA3B TWF1 UBA1 ZC3H14 ZNF207

Column: mmc3.xlsx-RPE_biological_process-Unnamed_1256
Genes (21): COX7A2 CRK ERLIN2 FARP1 GALNT1 HNRNPC HSPA2 KRT18 KTN1 LAMA2 LIMS1 LMAN1 NOS1AP PRKCD SRCIN1 SRPRA SRSF1 SUPT4H1 TUBB4A UBE2L3 UGP2

Column: mmc3.xlsx-RPE_biological_process-Unnamed_1257
Genes (21): ACTA2 CD47 CERS1 COL11A1 ERO1A GCN1 GLUD1 KRT80 LSM14A NCBP3 NID1 NPC1 NUMB PAWR PRKCD RANBP1 RPS16 SNRNP70 SRR TAX1BP3 UGGT1

Column: mmc3.xlsx-RPE_biological_process-Unnamed_1258
Genes (19): CAMK2B CAMK2D CNN3 CNTN1 DAB2IP EIF4A3 H6PD HSD17B12 MAVS NDRG1 NOG PARP1 PFN1 PPP3CB RHBDD1 SNX4 SRSF5 UBXN6 YWHAE

Column: mmc3.xlsx-RPE_biological_process-Unnamed_1259
Genes (20): ABCD3 ACSL4 AFDN ANGPTL4 CCDC47 CUL3 DNAJC3 DNM1L FN3KRP FOXK1 HECW1 HK1 KRT1 PPP1R9A RBM15B SSRP1 SULF1 TGFB1I1 TGFB2 TTC7A

Column: mmc3.xlsx-RPE_biological_process-Unnamed_1260
Genes (20): AASDHPPT ACTA2 ARPP19 CBX8 CNN1 CSTA CYP1B1 DDX5 KRT8 NDUFA12 NDUFA7 NUCKS1 RPL7 SIN3A SQOR TBL1XR1 TGFB1I1 TMED5 XRCC5 YWHAZ

Column: mmc3.xlsx-RPE_biological_process-Unnamed_1261
Genes (20): BCKDK BST2 DDX39B DHX30 DUSP3 DYNLL1 ECI1 EPHB3 ERMP1 LMOD1 MTA2 NUP88 PPP1R9B RBBP5 SIN3A SMARCA1 SRP54 THBS1 TMED4 TXNL4A

Column: mmc3.xlsx-RPE_biological_process-Unnamed_1262
Genes (20): ALDH1A3 ALDOA CLTC CNTNAP1 COLGALT1 CSRP1 DHCR24 EPN1 FADS3 GANAB GTF2I HLA-A ILF3 ITGA7 MVP NDUFAF1 PFKL SERPINA3 SRRM2 WFS1

Column: mmc3.xlsx-RPE_biological_process-Unnamed_1263
Genes (20): ACTN4 ADAM10 BCKDHA CDC73 CHCHD2 CTSC DDB1 DLAT ERO1A GPX1 HSP90AB1 MAOA NME1-NME2 PPP1R9A PSMD3 PTP4A3 RPS8 SRSF5 VEZF1 ZMYM2

Column: mmc3.xlsx-RPE_biological_process-Unnamed_1264
Genes (20): ACAD8 ASH2L ATP6V0A1 CAMK2B CAST GPI GTF2I ILK LAMA5 PICALM PLXNB2 PMPCA POLR2G PRPF19 RTCA SAE1 SEC22B SH3GLB1 SYNGR1 TPR

Column: mmc3.xlsx-RPE_biological_process-Unnamed_1265
Genes (19): ADSS1 AP1G1 DDX17 EPS15 HECW1 MAP2K4 PDS5A POLR2A PPIG PRPF8 PSMB6 PTPN11 QDPR RAB10 RPL26 TBL1XR1 TMEM109 UBE2M UTRN

Column: mmc3.xlsx-RPE_biological_process-Unnamed_1266
Genes (19): ADD1 CDK11B COL5A1 CYP2U1 DHX9 FARSB FOLR1 GPX1 HNRNPA1 INSR ITIH5 PRDM16 PTPRM RCC1L STMN1 TRIM28 WBP11 YBX3 YWHAZ

Column: mmc3.xlsx-RPE_biological_process-Unnamed_1267
Genes (19): ADNP ARFGEF2 DCLK2 ERGIC1 HSPB8 LYZ MBD3 MTA1 NUP54 RBM39 RFC5 RPL26 RPL27 SART3 SH3BGRL3 SMU1 SRRT SUMF2 VTA1

Column: mmc3.xlsx-RPE_biological_process-Unnamed_1268
Genes (18): AGAP3 ATP1B1 DDX39B FUS GFAP HINT1 INPP5K LIPG MGP NCCRP1 PLXNB2 PPM1B PRKCSH SF3B4 SHMT2 SLC35B2 SNX12 SURF4

Column: mmc3.xlsx-RPE_biological_process-Unnamed_1269
Genes (20): ACP1 BSG COXFA4L2 DDR2 DEK DTNA EIF2B1 GTF3C4 HLA-A LSM4 MAP2K4 MYH11 NIPBL NUP107 NUP43 PEBP1 PTGES3 SCARB2 SNRPA1 THOP1

Column: mmc3.xlsx-RPE_biological_process-Unnamed_1270
Genes (20): ANXA3 CCN2 CNP FASN GAPDH GPD1L LGALS3 NEXN NR2C2 NUP133 NUP62 PLAA RPS8 SET SLC2A1 SNRPD2 STMN1 SUPT5H TMEM106B UBXN4

Column: mmc3.xlsx-RPE_biological_process-Unnamed_1271
Genes (19): AKAP8L CAMSAP3 ERLIN1 HNRNPDL ILK JUP MGLL NDUFS2 NUP210 NUP62 PARVA PLOD2 PYCR2 RAB5A SELENOW SOSTDC1 SPTAN1 UBE2K USP5

Column: mmc3.xlsx-RPE_biological_process-Unnamed_1272
Genes (19): ALDH1L1 DDX17 DNAJC3 F11R HNRNPU HSP90AA1 NIT2 PDCD6IP PPM1G PRKCB PSMA6 PTK2B RAB35 RBM26 RPA1 SNRNP70 TRA2B VDAC1 YWHAB

Column: mmc3.xlsx-RPE_biological_process-Unnamed_1273
Genes (20): ACTN1 ANXA7 CBX3 CISD2 DBNL DNAJC3 ITIH5 MAN2A1 NFIX PAFAH1B1 PCBP1 POLR2E PRKAR2A PTPRK RANBP2 SERINC1 SERPINB6 SERPINF1 SRSF9 STXBP2

Column: mmc3.xlsx-RPE_biological_process-Unnamed_1274
Genes (20): CAP2 CCNA2 CLCN2 DHX15 HSPA2 INPP5K LPCAT1 MBP MCCC2 MPST NDUFS5 NES POLR2E PPP2R5D RAB18 RIDA SF3B3 SMU1 SRCIN1 THOC1
